Paper: PMC7314804
Source: Rummagene, which extracts columns of genes from supplementary tables. Genes are given as human symbols even where the study used another organism, and not in the table's order.

Column: 41598_2020_Article_66936.nxml--Gene_name
Caption: both phosphorylated and total protein levels. Using HEK293T transfected with either WT-PBK cDNA or mutant-p.G**4**  Downstream signaling hits between cells expressing wild-type PBK and cells expressing p.Gly43Arg PBK (control and treatment) for 24 hours as analyzed by KAM-900P Antibody MicroarrayGlobally Normalized intensitySTAT2CTNNB1ABL1CDK2CDK1CAV2MKK4BRSK1BCK2L7MAP3K7SITCCNE1CHK1CDK7BLKWNK1p53MDM2p70 S6KPDGFRa
Genes (17): ADNP2, PBK, SORL1, PCDHA9, ANKRD36, ZNF74, SBNO1, E2F7, SPATA31F1, TMEM131, KLRC2, MGP, SLC9A4, CTBS, FNDC9, TEX15, RAD9B

Column: 41598_2020_Article_66936.nxml--Target_Protein_Name
Genes (16): MAP2K4, CDK1, CCNE1, WNK1, CTNNB1, BRSK1, MAP3K7, CDK2, BLK, CDK7, ABL1, CAV2, SIT1, STAT2, MDM2, CHEK1
